Source: Rummagene, which extracts columns of genes from supplementary tables. Genes are given as human symbols even where the study used another organism, and not in the table's order.

Genes (13): AR, CD44, FOXA2, ITGA6, MET, MYC, POU5F1, PROM1, SOX2, SYP, TNFRSF11A, TNFRSF11B, TNFSF11
Column: ERC130548.nxml--Genes
Caption: 30 s and 60 °C, 30 s. Real-time PCR primer sequences are listed in **Table 1**  Real-time PCR primer sequencesRANKLRANKOPGE-cadherinN-cadherinVimentinc-Mycc-MetCD44CD133CD49fOCT4SOX2NanogLin28bSYPCgAFOXA2AR

Paper: PMC3959765
